Paper: PMC8523507
Gene lists read by software from the paper's tables and supplementary files (Rummagene). Names were converted to human gene symbols, whatever the organism studied; row order is not kept.

Column: 441_2020_Article_3375.nxml--Gene
Caption: membrane repair, lysosome mobility, exocytosis, cholesterol homeostasis among others (reviewed in (Marques and Saftig 20**1**)  Lysosomal storage disorders (LSDs) in which renal involvement has been reported. In the others renal involvement is based on 1 or more clinical reportsCTNSGLANEU1IDUAGNPTABGNPTGTRPML1SMPD1NPC1NPC2SLC17A5GBAHEXBHEXAASAH1
Genes (10): IDUA, GLA, SLC17A5, HEXA, CTNS, MCOLN1, NEU1, HEXB, GBA1, ASAH1
